Gene lists read by software from the paper's tables and supplementary files (Rummagene). Names were converted to human gene symbols, whatever the organism studied; row order is not kept.

Genes (192): SMIM45, PIMREG, VBP1, HUWE1, ARAF, RBBP7, LPIN2, KLHL15, SAE1, FBXL20, MB, POLE2, NUP210, RNFT2, NONO, SPAG5, FOXRED2, HDAC6, PDE7A, P2RX4, SALL2, APEX2, CCDC15, UBA1, ALMS1, EOLA2, SLC9A7, ZXDB, RPS6KA3, HMGB2, YY2, TMEM86A, SMS, POP4, ELK1, ATP6AP2, SUV39H1, SCML1, CHAF1B, RFC5, PABIR3, TMPO, USP9X, SPATS2, STRADB, PIN4, CCDC22, VRK3, TRIM46, CDC6, ATAD5, PARPBP, MSL3, RIBC1, TIMELESS, PRDX4, ATP7A, GINS1, DROSHA, APPL2, HAUS5, REXO5, FANCB, TCF19, MPHOSPH9, CIT, SNRNP27, CENPA, TXNDC16, E2F1, BCLAF3, DNAJC22, XRCC1, MCM5, TDRKH, ERCC6L, TRAFD1, NASP, FADS1, MYBL2, PHF6, GPKOW, SYCE2, CDK16, MICB, HTATSF1, RORC, NADK2, CTPS2, NABP2, MBTPS2, MARCKSL1, HPRT1, GEMIN2, FUNDC1, ZNF674, CDK2, SEPHS1, GNL3L, AGO3, FAM199X, ASF1B, CCHCR1, SMC1A, SRP54, TSR2, RIBC2, PRPS2, STAG2, PARP2, BUB1, TACC3, SMC1B, ZNF704, NUSAP1, TMEM106C, DYNLT3, LIG1, HELLS, ACBD7, NXT2, PSMD11, MORN2, SYAP1, RFC4, SELENBP1, PHKA1, RPS6KA6, ENO2, CENPM, CRACD, OTUD5, TLCD4, CDKN3, CSTF2, MOSPD1, TROAP, POLA1, GALM, HCCS, TAF9B, TFE3, CEP78, SIX4, TRMT2B, CDK4, CAPSL, LIN7A, POLE, PRIM1, BEX3, NUP62, SERPINA7, EBP, HPS3, KIF18B, HMGN2, SALL4, ZXDA, MED14, OR10H1, GTSE1, CDC25C, POLD1, GRIPAP1, KNTC1, PHEX, CENPI, POLA2, RTL8B, KDM5C, SPC25, RPAP3, LAS1L, APIP, RPIA, CHAF1A, BLTP3B, SNAPIN, KIF4A, JADE3, MCM2, SCPEP1, USP27X, TOP2A, KCNK5, UBE2A, SAP30, CHKA, APOO, OR10H5, MCM6
Column: DataSheet_1.docx-0-Correlated_Gene
Caption: top 200 genes from the TCGA database (n = 294) that were correlated positively (**Supplementary Table 1**)  Click here for additional data file

Genes (180): KRT24, CRYBG3, SACK1C, DSC3, SRRM3, RACK1, DBNDD2, VWA8, ADAMTSL5, TNNT2, LGI3, MT1E, EVPL, RPL8, SREK1IP1, MAP3K7CL, CCDC178, TTLL12, TPRG1L, EEF1D, WNT10A, PPRC1, TPT1, SPRYD7, HSPB1, IL17RE, GOPC, PLEC, AGAP3, PPP1R14B, MMS19, GLUD1, SH2D3A, N4BP1, SLC4A11, RIOX2, TRIM7, EEF1B2, TM9SF3, SPRYD3, LSP1, PERP, SBDS, TRIM41, LAD1, ALPG, RRP12, FSTL3, TFAP2A, OGFOD1, HERC4, ALS2CL, IMPDH2, RNF170, IGIP, PTK6, RHOD, CBY2, QARS1, IDI2, FGFR3, TRAF3IP2, KCNK6, RPS12, TNNT3, RIOK2, B4GALT2, SACK1H, KRT13, TICAM1, MGAM, REEP5, NOP16, MCC, KLHL17, HOXA1, PLEKHG5, DIS3, PPL, RPL13, ESRRA, GSTK1, NAALADL1, VPS36, BAIAP2, NDFIP2, CYB5R1, GNRHR, RELL2, DHRS12, THSD1, ABT1, SLC12A9, KIF1C, METTL8, NANOS1, RPS23, HIF1AN, CSRP1, SERPINB2, SLC38A9, KRT15, MAPK11, PDLIM1, INS-IGF2, CYP2W1, SOX15, PLEKHA1, PHYHIP, ANKS6, PLAG1, PHACTR3, TYSND1, LIPN, RPLP1, KLHL30, COQ4, CAST, KIF9, RPS13, AHNAK, DSG3, DNAAF9, HPS6, EEF1A1, FNDC3A, KRT5, ATXN7L1, MAFK, SH3PXD2A, ETNK2, ALPP, PPT2, RPL12, TMEM220, PI15, MCTP2, MBLAC2, FAM174A, KBTBD6, ESPNL, SNAI2, LIAS, ADAT2, CCDC69, SCEL, SERPINB5, RIN1, PERM1, LRRK1, RXRA, CTBP2, EML3, CCND1, WNT9A, PLD1, TRIM13, ZNF276, EEF2, PLCD3, MRPS31, PDGFA, PKP3, CTDSPL, PLEKHN1, NBEAL2, LTBP4, SLC12A4, IGF2, SLC33A2, PLD2, BOK, AHNAK2, SNX33, RPL4, IL33, CAPN3, MMRN1, MROH6, BTRC
Column: DataSheet_1.docx-1-Correlated_Gene
Caption: top 200 genes from the TCGA database (n = 294) that were correlated positively (**Supplementary Table 1**)  Click here for additional data file

Paper: PMC8473833
